Source: Rummagene, which extracts columns of genes from supplementary tables. Genes are given as human symbols even where the study used another organism, and not in the table's order.

Genes (11): ARHGAP6 CDKN2A CHEK2 DGKZ PSMG2 RASA1 RINT1 TGFB1 TGFBI TRIAP1 TTK
Column: cin-2011-013.nxml--Gene_symbol
Caption: cycle checkpoint (P = 0.0054) and negative regulation of cell adhesion (P = 0.018). **Table 1**  Enriched biological processes among the 529 target genes having multiple microRNA binding sitesmiR-126TRIAP1TTKCDKN2ARINT1DGKZPSMG2CHEK2TGFB1TGFBIRASA1ARHGAP6

Genes (393): AADACL4 ABCC10 ACSF3 ACTL9 ACTN1 ADGRA3 ADGRE5 ADGRV1 ALDH1L2 ALDOA ALG5 ALOX5AP ANKRD29 ANKRD37 ANP32B AP1S1 AP2A1 AP4B1 APEH APIP APOL4 ARHGAP6 ARMC3 ARPC3 ASCL1 ASH2L ATAD2 ATP13A2 ATP6V0A4 AXDND1 BPIFB4 BSCL2 BYSL C8B C9orf153 CABS1 CACNA2D1 CACNB2 CAGE1 CAMKMT CAPSL CCDC146 CCL1 CCNT2 CD248 CD33 CD37 CD84 CD99 CDC40 CDK4 CDK9 CDKN2A CEBPZ CEP112 CEP128 CEP85L CETN3 CFAP52 CGA CHD2 CHEK2 CHRD CHRNA6 CIMIP1 CLASP2 CLCN3 CLDN16 CLINT1 CLTC CLUL1 CNIH4 CNNM2 COA4 COP1 COQ4 CRTAC1 CRYM CSF3R CSN3 CST9L CWC27 DCST1 DDIAS DDX5 DEFB125 DGKZ DHX15 DIMT1 DLGAP5 DLX5 DMBT1 DMRT2 DMXL2 DNAH2 DOCK8 DPP4 DRC8 DUSP5 EBPL EEF1AKMT1 EEFSEC EHMT2 EIF1AX EIF4E ELP4 EMC7 EMG1 EPC2 EPO ERAS ERH ESRP1 EVA1C EYA3 EZH2 FAIM FAM161B FAM3B FBLN2 FBXL20 FBXO15 FBXO7 FCAMR FGF14 FOXA3 FOXP2 FREM1 FSHR FUBP1 FUT8 G6PD GEMIN8 GFRA3 GLIPR1 GLYAT GNL3L GPBP1L1 GPR37 GPRC5C GPRC6A GPX7 GRIA3 GTF2B GXYLT1 H1-2 H1-6 HAO2 HERC6 HES1 HEXIM2 HIF3A HIGD1B HMGN1 HMX2 HNRNPL HNRNPU HSD17B11 HSD17B7 HSPA1L HSPBAP1 HSPD1 IFI16 IFIT1 IFNA16 IFT20 IFT52 IGFBP1 IL1RAPL2 IL21 IL3 ILF2 IMMT INPP5F IP6K2 IPO13 IPPK ITGB2 IWS1 KAT14 KCTD13 KDM5C KDM5D KLRF1 KRT81 KRT82 KTN1 KYNU LARP7 LCE2C LGSN LIPK LSM1 LYPD3 MAB21L1 MACROD2 MAIP1 MAN1C1 MANEAL MBNL2 MCF2 MEA1 MED23 MED7 MEIOC MET METTL8 MGAT4A MICA MIF4GD MLYCD MMP24OS MMP7 MMUT MPLKIP MR1 MSANTD2 MT1F MT1G MT1H MTMR11 MTX1 NAA35 NAALADL1 NAP1L5 NDUFA9 NFIL3 NIF3L1 NIN NME3 NRIP1 NSA2 NUCLEOLIN NUP188 NXPE2 NXPE3 NXT2 OAT OR11L1 OR12D3 OR8K5 PAPSS1 PARK7 PCDHB12 PCDHGA1 PCED1A PCMT1 PDE6H PDGFA PENK PGM3 PHF1 PHF11 PIGB PIGP PIKFYVE PKLR PLCZ1 POLR2G POMGNT2 POMZP3 POP7 PPIB PPM1K PRADC1 PRDX1 PRPF3 PRR23B PSMD2 PSMG2 PTGER3 PTPRS PUM2 PWP1 RAB32 RAD51D RAD54B RANBP3L RASA1 RBM28 RBM5 RBM7 RGS3 RIMS3 RINT1 RIT2 RLN2 RPIA RRBP1 RRP36 RSBN1L RSPH4A RTCB RTRAF RWDD2A RXYLT1 SARDH SBSPON SCN8A SCO1 SCTR SEC22C SELENBP1 SEMA4D SERINC3 SF3A2 SIRAL1 SKIDA1 SKIL SLC13A5 SLC16A6 SLC22A1 SLC25A28 SLC2A11 SLC33A1 SLC5A12 SLC71A1 SLC9C2 SMARCA4 SMARCB1 SMC2 SNCAIP SNIP1 SNX2 SOX17 SPAG17 SPIDR SPSB3 SPTLC1 SSUH2 STARD6 STUB1 SUCLA2 SUSD1 SUSD3 SYT15 TAC3 TAF1B TAS2R8 TC2N TCAF2 TCEAL3 TCEAL5 TCEAL9 TCF7L2 TGFB1 TGFBI TGM3 THOC7 TIAL1 TM9SF1 TMEM178A TMEM42 TMEM74 TMPRSS11A TMSB4X TNFSF11 TOP3B TRABD2A TRAPPC14 TRAPPC3 TRAPPC4 TRIAP1 TRPC4 TRPV5 TSPY2 TTK TXN UBC UCKL1 UNC50 UNC79 VAMP5 VARS2 VDAC2 VLDLR VPS9D1 VRK1 WDR62 WNT10A WWC1 YLPM1 ZBTB20 ZDHHC20 ZNF326 ZNF597 ZNF598 ZNF669 ZNF790 ZNG1A ZNG1C ZNG1E ZSCAN2
Column: Supplementary_Table_1.xlsx-domski_00003E2E-4-Ensembl_Gene_ID
Caption: multiple target sites of the six miRNAs. The list of transcripts is provided in **Supplementary Table 1**

Genes (390): AADACL4 ABCC10 ACSF3 ACTN1 ADGRA3 ADGRV1 ALDH1L2 ALDOA ALG5 ALOX5AP ANKRD29 ANKRD37 ANP32B AP1S1 AP2A1 AP4B1 APEH APIP APOL4 ARHGAP6 ARMC3 ARPC3 ASCL1 ASH2L ATAD2 ATP13A2 ATP6V0A4 AXDND1 BPIFB4 BSCL2 BYSL C8B C9orf153 CABS1 CACNA2D1 CACNB2 CAGE1 CAMKMT CAPSL CCDC146 CCL1 CCNT2 CD248 CD33 CD37 CD84 CD99 CDC40 CDK4 CDK9 CDKN2A CEBPZ CEP112 CEP128 CEP85L CETN3 CFAP52 CGA CHD2 CHEK2 CHRD CHRNA6 CIMIP1 CLASP2 CLCN3 CLDN16 CLINT1 CLTC CLUL1 CNIH4 CNNM2 COA4 COP1 COQ4 CRTAC1 CRYM CSF3R CSN3 CST9L CWC27 DCST1 DDIAS DDX5 DEFB125 DGKZ DHX15 DIMT1 DLGAP5 DLX5 DMBT1 DMRT2 DMXL2 DNAH2 DOCK8 DPP4 DRC8 DUSP5 DYNLL2 EBPL EEF1AKMT1 EEFSEC EHMT2 EIF1AX EIF4E EIF6 ELP4 EMC7 EMG1 EPC2 EPO ERAS ERH ESRP1 EVA1C EYA3 EZH2 FAIM FAM161B FAM3B FBLN2 FBXL20 FBXO15 FBXO7 FCAMR FGF14 FOXA3 FOXP2 FREM1 FSHR FUBP1 FUT8 G6PD GEMIN8 GFRA3 GLIPR1 GLYAT GNL3L GPBP1L1 GPR37 GPRC5C GPRC6A GPX7 GRIA3 GTF2B GXYLT1 H1-2 H1-6 HAO2 HERC6 HES1 HEXIM2 HIF3A HIGD1B HMGN1 HMX2 HNRNPL HNRNPU HSD17B11 HSD17B7 HSPA1L HSPBAP1 HSPD1 IFI16 IFIT1 IFNA16 IFT20 IFT52 IGFBP1 IL1RAPL2 IL21 IL3 ILF2 IMMT INPP5F IP6K2 IPO13 IPPK ITGB2 IWS1 KCTD13 KDM5C KDM5D KLRF1 KRT81 KRT82 KTN1 KYNU LARP7 LCE2C LGSN LIPK LSM1 LYPD3 MAB21L1 MACROD2 MAN1C1 MANEAL MBNL2 MCF2 MEA1 MED23 MED7 MET METTL8 MGAT4A MIF4GD MLYCD MMP7 MMUT MPLKIP MR1 MSANTD2 MT1F MT1G MT1H MTMR11 MTX1 NAA35 NAALADL1 NAP1L5 NDUFA9 NFIL3 NIF3L1 NIN NME3 NRIP1 NSA2 NUCLEOLIN NUP188 NXPE2 NXPE3 NXT2 OAT OR10G8 OR11L1 OR12D3 OR8K5 PAPSS1 PARK7 PCDHB12 PCDHGA1 PCED1A PCMT1 PDE6H PDGFA PENK PGM3 PHF1 PHF11 PIGB PIGP PIKFYVE PKLR PLCZ1 POLR2G POMGNT2 POMZP3 POP7 PPIB PPM1K PRADC1 PRDX1 PRPF3 PRSS50 PSMD2 PSMG2 PTGER3 PTPRS PUM2 PWP1 RAB32 RAD51D RAD54B RANBP3L RASA1 RBM28 RBM5 RBM7 RGS3 RIMS3 RINT1 RIT2 RLN2 RPIA RPP21 RRBP1 RRP36 RSBN1L RSPH4A RTCB RTRAF RWDD2A RXYLT1 SARDH SCN8A SCO1 SCTR SEC22C SELENBP1 SEMA4D SERINC3 SF3A2 SIRAL1 SKIL SLC13A5 SLC16A6 SLC22A1 SLC25A28 SLC2A11 SLC33A1 SLC5A12 SLC71A1 SLC9C2 SMARCA4 SMARCB1 SMC2 SNCAIP SNIP1 SNX2 SOX17 SPAG17 SPIDR SPSB3 SPTLC1 SSUH2 STARD6 STUB1 SUCLA2 SUSD1 SUSD3 SYT15 TAC3 TAF1B TAS2R8 TC2N TCAF2 TCEAL3 TCEAL5 TCEAL6 TCEAL9 TCF7L2 TEX35 TGFB1 TGFBI TGM3 THOC7 TIAL1 TM9SF1 TMEM178A TMEM42 TMEM74 TMPRSS11A TMSB4X TNFSF11 TOP3B TRAPPC14 TRAPPC3 TRAPPC4 TRIAP1 TRPC4 TRPV5 TSPY1 TTK TXN UBA52 UCKL1 UNC50 UNC79 VAMP5 VARS2 VDAC2 VLDLR VPS9D1 VRK1 WDR62 WNT10A WWC1 ZBTB20 ZBTB22 ZDHHC20 ZNF326 ZNF597 ZNF598 ZNF669 ZNF790 ZNF8 ZNG1A ZNG1E ZNG1F ZSCAN2
Column: Supplementary_Table_1.xlsx-domski_00003E2E-4-Gene_Name
Caption: multiple target sites of the six miRNAs. The list of transcripts is provided in **Supplementary Table 1**

Paper: PMC3085424
